Gene lists read by software from the paper's tables and supplementary files (Rummagene). Names were converted to human gene symbols, whatever the organism studied; row order is not kept.

Genes (741): HIF1A, SSRP1, MECR, ANKHD1-EIF4EBP3, PRKD1, ACSF3, VDR, TMPRSS6, RAD51, RHEBL1, MRRF, TMPRSS11F, KLK13, RERGL, EIF3A, HDAC1, PROZ, MAP3K3, RORC, CDC25B, AMACR, HMOX1, PRSS55, TXNRD1, OGFR, SUPT20H, PRSS27, LMNA, FOXO1, NR5A1, EIF2S2, FOXRED1, UGT1A3, PLPP5, MAPK12, HSD17B2, FMO1, BRCA1, RUSC1, TP53, PPARA, NDUFB11, ACTA1, NOS3, TSHR, PRSS8, GATA1, AIP, MAPK9, PPM1E, RECQL, RAB2A, GSTM3, AZU1, CASP8, PDP1, FDX1, PRDX6, KEAP1, SAE1, DHRS12, ARL5A, PLG, FMC1, MCM2, PTPN7, KLK14, NFE2L2, KDM4A, SRC, TGM4, GRB7, TGM3, KLHDC2, CSF2, GATA6, ANGPT4, MASP2, NMU, USP2, KLK1, CYP2C9, RHOA, NR1H2, NEDD8-MDP1, HACD3, PPP3CC, USP1, GART, PTPN1, APOBEC3G, ASH2L, PRKCA, PPARG, NRAS, CUL3, HSD17B10, TMPRSS11D, ILK, NEDD8, GANC, CBX1, MYORG, RAC2, TNS1, TNF, RHOU, CRYGC, FKBP1A, DDIT3, CYP2C19, TMEM63B, RIT1, SEPSECS, SDR16C5, LPA, COX6A1, PTH1R, MAPT, KDM4E, COX6A2, C1S, PIN1, NID1, MAPK14, ATP5IF1, EMD, PTPRF, SLC45A2, DOLPP1, GLA, RABEPK, NQO1, RAP2A, COQ10B, PPM1L, SIDT2, SGPP2, KLHL27, GSR, ARL17A, VEGFA, NPC1, NFKBIA, GATA3, CTRB2, PRSS1, RHOF, POLI, IDH1, CYP19A1, IL6, RELA, CYCS, PDPK1, PLPPR2, KLHDC9, PRSS38, SLC10A1, ARL4C, LRP1, TBC1D2B, LRRK2, HDC, SHISA4, HSD17B14, PDP2, ANGPT1, RDH14, WARS2, ZGLP1, NDOR1, RHOH, MAPRE3, UGT2B15, RDH10, HP, CORIN, RAPGEF4, CCDC80, CYP1B1, TMPRSS11E, PPWD1, BCL2L1, CFB, RAP2C, DUSP3, PTPRC, MCM7, CCND1, BAG5, BLM, ABCB1, RRAS2, TWIST1, SP1, BATF, CRYZL1, DHRS4, SLC35A2, STMN4, HPGD, CTNNB1, CELA2A, TMPRSS4, MIOS, ACR, ERBB2, PRSS3, ERCC1, CMA1, UGT1A9, SIRT4, GPBAR1, TGM6, PRSS57, CXCR4, SLC25A48, MUSK, APEX1, NR1I2, PTGS1, RHOBTB3, CAT, SGPP1, EGFR, ARL6, ARL10, APP, MORF4L1, DNAJB1, HABP2, KMT2A, UGT2B10, RAB11B, RAB2B, SPRED1, KRT19, CETP, KLK8, KLK15, TXNIP, ERG, POLK, STXBP1, BFAR, STXBP2, RPS6KA5, SDC3, SUPT16H, MAP2K1, AKT1, UGT2B7, ARL4A, GZMM, CRLS1, PRSS36, CBR3, C2orf81, COQ10A, TGM5, GADL1, CASP3, CDK13, TMEM63C, PLPP1, NPRL3, SLCO1B3, RGS4, PRSS21, SAFB2, SLC25A11, EGF, TGFB1, PGP, ARL9, AKR1A1, DYRK1A, F12, AR, AHR, EED, MCM9, TYW1, GPT, XRCC1, C2, RALB, ARL4D, RHEB, KLK11, FOXRED2, FBXO42, PRKAA2, PROC, TRPV1, BIRC5, DCLRE1C, KCNU1, GPT2, ITPR1, CXCL13, SLC25A20, ARF4, PRSS48, HSD17B1, TWSG1, RAP1B, MAPK13, SKAP1, DIRAS2, MPHOSPH8, PRSS12, ACACB, C8A, KLK2, EHMT2, CTRB1, PLAT, JAK1, RNASE3, TOP2B, SERPINE1, DHFR, RBL2, OGFRL1, PTPN2, HMGCR, NEU2, PPM1N, FKBP1B, DHRS1, PPM1A, GAS2, POLB, PLPP4, ACCS, KLK10, DHRS7C, ANGPT2, GPX2, CHEK1, RAP2B, TMPRSS7, CHDH, HMGCS2, PDGFRA, HPR, RHOV, RTN4IP1, MST1, RPS6KA1, PRSS54, ALG2, PRSS50, RASL11A, PPTC7, F7, TBC1D2, ARF1, NLRP3, PTPRE, MBTPS1, CKM, PIK3CA, PTPN6, CELA3B, ROCK2, UGT1A1, PHLPP1, GPX1, KYAT3, GATA5, RAP1A, E2F5, NKX3-1, CALM2, RAF1, BCL2, MAG, CARNS1, VAT1L, ALOX15, RND3, GYS1, PRKCD, CCL20, F13A1, GMNN, ARG2, HMGB1, ATP6AP1, POR, EPHX2, SLC25A10, PTEN, IMPDH1, MITF, DCLRE1A, ADAT3, ARL5C, DECR2, HPN, CSAD, RAB11A, CDK2, TOP1, INS, SCO2, GATA4, PIK3C3, BAX, CASP1, P2RY12, MBNL1, KLKB1, CELA2B, HHAT, REM1, TMPRSS15, PTGIR, KLHDC10, STAT3, CBR4, CSNK1A1, ACCSL, POLL, PDSS1, MACF1, SGPL1, TPSAB1, RABL2B, STIP1, DHRS2, RXRA, CELSR3, KLK7, ACLY, RASD1, VDAC1, TPSD1, DHRSX, FMO3, HSPB1, EPHX3, NFE2, PPEF1, LCK, SGK1, CDC45, HGFAC, MTRR, SELE, TBCC, TOP2A, TRIM23, PARP1, RASD2, PECR, ATAD5, ST8SIA1, KLK5, CFD, RB1, MET, SIDT1, EIF2B1, NOG, GZMB, FDX2, TYR, CTSG, SH3GL1, CPLANE2, WARS1, KLK12, MAPK1, RND2, ACP1, COPS8, KAT2A, PPARD, RAC1, CBFB, PPM1D, CYP1A2, SAFB, LYN, NR3C1, TDP1, CTSD, MT-CYB, SYK, RHOBTB1, F8, RAC3, KLK6, CXCL8, PIGA, ESR2, IKZF5, HSDL2, PRSS22, C9, CDK4, RCN2, KCNH2, PLPP2, POLH, PPP4C, GATA2, PLPP3, RHOBTB2, SLCO1B1, TMEM63A, ADIPOQ, MGLL, PRSS53, IDI1, MCL1, UGT1A10, TPSG1, ARL11, ALDH1A1, REM2, RALA, RASL10A, NT5E, TMPRSS11A, FMO5, ARL5B, RHOJ, TRAF2, CSK, CDC42, UGT2B11, NAE1, CEBPG, RASL12, STXBP3, MAP4K5, CXCL2, PTP4A3, TAB1, VAT1, GSK3B, RERG, CCNB2, UGT1A7, ID4, PKN1, PLK1, FEN1, GYS2, RIOK1, AKR1B10, REV1, ADAT2, KLHDC3, MRAS, SPX, RAB25, IDI2, RHOB, RDH11, RASL11B, RND1, CRYZ, INS-IGF2, PLA2G1B, F10, PMVK, THPO, PPP2CA, ARL1, DDC, LSS, TMPRSS5, PRKACG, GZMA, PP2D1, TGM2, CYP2D6, ALG1, FDPS, CYP1A1, JUN, TMPRSS11B, TAOK3, RHOD, RFK, NFKB1, CANX, DNAJC27, MAPK11, MAPRE2, CBR1, HSD17B8, RHOQ, HSD17B11, F11, RRAD, IFNB1, CTRC, AGPS, F3, MMP9, MAP3K2, DHRS13, CYLD, UGT1A5, TRPS1, TXNL4B, PRKAG1, GUSB, TMPRSS2, GAD1, EPHX1, HRAS, PLAU, FGR, CSNK2A2, YWHAE, RPS6KB1, MAPKAPK2, FN1, IMPDH2, NCKAP1, BDH2, GZMK, AKR1B1, PIM1, CYP51A1, PTGS2, MASP1, THRB, ATM, PPP3CA, ICAM1, BOK, PPP3CB, ROCK1, RABL2A, NUDT21, RHOG, F2, NAMPT, UGT1A8, COPS5, ST14, PPM1B, CYP3A4, CSNK2A1, LARP6, EZR, GPAM, CFI, PRSS33, TMPRSS13, PPP2CB, MVD, DIRAS3, RDH13, ARF3, NR1H4, CPVL, NOS2, PRKAG2, PSPH, TGM1, KCNMA1, HMGCS1, DHRS4L2, PRTN3, RIT2, SLIRP, LAMA1, ILKAP, PHEX, MMP2, DHRS7B, UGT1A4, TMPRSS12, ALG11, CELA3A, HGF, PTPRA, NPPA, RAB14, PCNA, RRAS, C1RL, MAPRE1, ARL14, SCO1, BCL2L14, HSD17B13, TSGA13, RHAG, IL10, MAPK15, TAT, CDIPT, DIRAS1, SLC2A4, PPP5C, EI24, SLC25A29, TES, FMO2, PRSS37, GANAB, BCL2A1, JAK2, PPEF2, MAPKAPK5, KRAS, CKB, FOXG1, PALMD, TP53I3, SLC25A45, CELA1, KYAT1, PDCL, MAT2A, PTPN11, MGAM, GZMH, ZFAND4, PPM1F, ARSH, FASN, SEC61G, UGT1A6, OVCH1, ESR1, TGM7, KLK3, GPATCH1, FMO4
Column: 12013_2024_1478_MOESM3_ESM.xlsx-Disesase-target-compound-Unnamed_2

Paper: PMC11870893
